Paper: PMC6584054
Source: Rummagene, which extracts columns of genes from supplementary tables. Genes are given as human symbols even where the study used another organism, and not in the table's order.

Column: NIHMS1525648-supplement-6.xlsx-Upregulated_in_non-responders-Unnamed_4
Caption: The full list of differentially expressed genes from each comparison can be found in **Supplementary Table 4**
Genes (119): ABCC3, ACAP1, ACSS2, AP1AR, AP1M2, APOL3, ARFGAP1, BRWD3, CAPNS1, CARD19, CCT7, CD24, CDPF1, CDYL, CENPF, CHI3L1, CHL1, CHPF, CISD3, CLNS1A, CLPP, CNTROB, COL1A2, COL7A1, COX11, CRIP2, CRLF3, CSTB, DDOST, DDX11, DGAT1, DHRS4L2, DHTKD1, DNAJC4, DPF2, ELP6, EPHB6, ERBB2, ETFB, FAM50A, FAT2, FES, FGFBP1, FIP1L1, FLOT2, FNDC10, GDPD2, GIT1, GRK2, IGFL2, IQSEC2, JAG2, KCNK6, KLK5, KRT73, LMF1, LRRC28, LYSMD4, MAP3K14, MAST3, MBD4, MED10, METTL22, MKI67, MLX, NELFE, NF1, NFXL1, PAICS, PGD, PIGV, PIK3C2B, PLCB1, POLE4, PRNP, PRR14, PTPN13, REXO2, RNF135, RNF20, RTN4RL1, RUVBL1, SCAMP3, SCO2, SEC31B, SERPINB7, SERPING1, SF3A3, SFT2D2, SGTA, SH3BP2, SHMT2, SLC38A7, SMIM29, SMPD1, SNIP1, SNRNP48, SP3, SPINK5, SYNJ2BP, TAB3, THBS2, TIMM17B, TIMP1, TNNI2, TNPO2, TPX2, TRAPPC4, TRMT5, TTC7A, TTLL4, TUBGCP5, UBR4, VAT1, WDR24, ZC3H3, ZDHHC14, ZFC3H1, ZNF318

Column: NIHMS1525648-supplement-6.xlsx-Upregulated_in_responders-Tubular_cells
Caption: The full list of differentially expressed genes from each comparison can be found in **Supplementary Table 4**
Genes (84): ABCB1, ABLIM1, AKT1, ALG2, ANXA2, AP1M2, AQP3, B3GALNT1, BLTP3A, BRPF3, BTC, C1D, CAB39, CASP6, CEP126, CREBRF, CRYZ, CUL4A, CXXC5, DAP, DNAH5, DPCD, EEFSEC, EVC2, EYA3, FUBP3, GATM, GLIS3, GPATCH3, GSKIP, GSTZ1, GTF2IRD1, HPS4, HS6ST3, HSBP1L1, IGSF3, IL1RN, KANSL2, KDM5A, MACC1, MAP2K4, MMP15, MORC3, MTERF2, NAE1, NAPRT, NIT2, NQO2, PCYT1A, PDE7A, PERP, PGAP4, POLE, PRKCD, PTPRM, RANGAP1, RAVER2, RHOB, RSF1, SEC24C, SHOC1, SLC22A12, SLC25A44, SLC41A2, SMIM19, SUCLA2, SYNJ1, TARS3, TFB1M, THAP5, TOR1B, TRIQK, UBE2V2, UBE4B, UGGT1, UQCRFS1, WDR37, XPNPEP1, XPO1, ZCCHC7, ZNF236, ZNF346, ZNF677, ZNF706

Column: NIHMS1525648-supplement-6.xlsx-Upregulated_in_responders-Keratinocytes
Caption: The full list of differentially expressed genes from each comparison can be found in **Supplementary Table 4**
Genes (144): AASDH, ABCD3, ADAT2, AFG2A, AHR, ALDH18A1, ARRDC2, ATXN1, CBX5, CCDC6, CCDC80, CEP72, CFD, CGNL1, CLIP3, CMTR1, CNOT1, CNOT12, COMMD2, CTBS, CUL4A, CWF19L2, DAG1, DCBLD2, DGKH, DLX4, EIF1B, EPG5, ETNK1, EXOSC6, FAM228B, FAM53B, FBXO3, FCF1, FHIP1B, FLT3LG, GDPD1, GJB6, GLS, GPATCH11, GRAMD2B, HAPSTR1, HAT1, HAUS5, HES1, HSD11B2, ING1, INTU, IRF9, JMJD4, JUN, KANK2, KAT2B, KLHDC4, KLHL18, LAMB3, LGALS4, MATR3, MC1R, METTL15, MRPL30, MRPS31, MSRA, MTM1, MTR, MYB, NAA35, NDRG4, NDUFAF8, NDUFB6, NHSL1, NNMT, NUDT15, NUDT3, NUDT4, NUP155, OAS1, OPA1, PABIR2, PDCD5, PEAK1, PECAM1, PEX1, PFKP, PIBF1, PLA2G6, PLAC9, PLEKHM2, PMS1, POFUT4, POLR2H, PPM1D, PRDM10, PROSER3, PRPF18, PTCH2, PTK2B, PTPMT1, PTPRE, RAVER2, REXO4, RIC1, RIC8A, RIPOR1, RNF103, RNF115, RREB1, RUFY1, SAMD8, SAV1, SEMA3C, SERINC2, SFRP1, SGK3, SLC35E3, SNRNP27, SOX4, SPTBN5, SRGAP1, TARBP1, TBX1, TCF7L2, TFCP2L1, TFG, TIMM44, TMEM161B, TNRC6B, TOB1, TPP2, TRIP12, TXNDC5, UXS1, VPS45, WDR20, WRN, YTHDC1, ZFHX3, ZMYND11, ZNF184, ZNF217, ZNF502, ZNF569, ZNF595, ZNRF1

Column: NIHMS1525648-supplement-6.xlsx-Upregulated_in_proliferative-Tubular_cells
Caption: The full list of differentially expressed genes from each comparison can be found in **Supplementary Table 4**
Genes (360): AAGAB, AAR2, ABHD12, ABL1, ACO1, ACP6, ACTN1, ACTR3, ADAMTS9, ADAP2, AK4, AKR1C1, AKT1, ANKLE2, ANXA2, AP3S2, ARFGEF2, ARHGAP35, ARHGEF2, ARHGEF38, ARHGEF9, ASAP1, ASB13, ATAD2B, ATF2, ATG3, ATG9A, ATMIN, ATP2A2, ATP6V1G1, B4GALT5, BACH1, BAIAP2, BARD1, BBOX1, BCL3, BMAL1, BOD1, BRAT1, BROX, BSG, BST2, C15orf40, C19orf33, C1D, C2CD5, C3, CCDC6, CCDC66, CCDC88A, CCNT2, CDC42BPB, CDKN2AIP, CEP126, CEPT1, CFL2, CHP1, CHST12, CKS1B, CKS2, COG5, CPEB2, CPSF3, CRAT, CRIP1, CRKL, CSE1L, CSGALNACT1, CSRNP1, CSTF3, CTPS1, CUBN, CWC22, DAB2IP, DCAF6, DCAKD, DDX41, DENND11, DENND4A, DHTKD1, DHX16, DNAJC15, DNAJC7, DSG2, EFNB1, EGLN1, EIF3J, EIF4EBP2, EIF4ENIF1, ELL, ELMO3, EMC10, ERCC5, ETFA, ETV6, FAM161A, FAM171A1, FAM3A, FARP1, FASTKD4, FBXO21, FEM1A, FRK, FRMD4B, FTSJ1, FUCA2, GAK, GALNT14, GALNT6, GBP1, GBP2, GDF11, GLCCI1, GLYR1, GMDS, GOPC, GPATCH4, GPC1, GSE1, GSTA1, HCFC1, HERPUD2, HIPK2, HNRNPAB, HOXA7, IARS1, IFI27, IFI44L, IFIT3, IFNGR2, INO80, IPO9, IQSEC1, IRAG1, ITGB6, ITM2C, ITPRIPL2, KBTBD6, KDM5A, KIAA1671, KLHL12, LAPTM4A, LAS1L, LGALS2, LGALS8, LMF2, LMO4, LRRC57, LRRC8A, LSG1, LTV1, LY6E, LYNX1, LYRM4, MACO1, MAN2B1, MAP1B, MAP3K2, MAP3K5, MED24, MESD, MGAT5, MICAL3, MKLN1, MMP15, MTCL2, MTREX, MTRFR, MX1, MYH11, MYH15, MZF1, NAA25, NABP1, NAGA, NCOA7, NEDD9, NFIX, NFKBIE, NIPA1, NPRL3, NR3C2, NSF, NSUN4, NUAK1, NUTF2, OAS2, OAS3, OSBPL8, PBRM1, PCTP, PDAP1, PDCD11, PDE4DIP, PEAK1, PEF1, PEG10, PELP1, PHACTR2, PHF12, PIBF1, PJA2, PLCD3, PLEKHO2, PMPCA, PNPLA4, POC1B-GALNT4, PODXL, POLD2, POLR2D, POLR2G, PPP1R12A, PPP1R12C, PPP1R18, PPP6R1, PRR14L, PRR15L, PRRG4, PSD3, PSMD11, PTP4A3, PTPN14, PXDN, RAB14, RBBP9, RBM6, RELA, RELB, RGS5, RHOG, RIF1, RILP, RIOK3, RLF, RNF14, RNF149, RNF4, RPN1, RPUSD3, RRAS2, RRP12, RSAD2, RSRC1, RUFY2, RUNX1, RXRA, SACK1H, SAMHD1, SASH1, SCAMP2, SDC2, SEC23IP, SEC31A, SEC31B, SEC61B, SEMA6A, SERBP1, SERPINA1, SERPINA3, SGMS2, SH3BP5, SHC1, SHKBP1, SIX4, SLA, SLC20A2, SLC26A4, SLC39A1, SLC39A9, SLC3A2, SLC41A3, SLC6A12, SLPI, SMARCAL1, SMARCD1, SMG5, SNRK, SNTA1, SORT1, SOX6, SOX9, SPG11, SPRYD3, SSRP1, STK11IP, STK17A, STK33, STX6, STX8, STYX, SUPT20H, SVBP, TAF3, TAOK3, TAP1, TARBP1, TARBP2, TERF2, TGM2, TIPARP, TIPRL, TKFC, TMBIM1, TMEM175, TMEM176A, TMEM237, TMEM50A, TMEM87A, TMTC1, TNFAIP3, TNFAIP8, TOB2, TP53, TP53BP2, TRAPPC9, TRIM38, TRIM4, TRMT10C, TSG101, TUBA1C, TUBA4A, TUBB6, TUBGCP5, TULP3, TUSC2, TYSND1, UBE2O, UBN1, UBXN7, USP28, USP9X, VCAM1, VCP, VOPP1, VPS37B, VPS8, VRK3, VTI1A, WBP11, WBP1L, WDFY3, WDR36, WDR74, WHAMM, WTIP, YIPF1, ZBED3, ZBTB16, ZDHHC16, ZNF207, ZNF283, ZNF318, ZNF395, ZNF431, ZNF432, ZNF559-ZNF177, ZNF584, ZNF706, ZNFX1, ZNRF3

Column: NIHMS1525648-supplement-6.xlsx-Upregulated_in_proliferative-Keratinocytes
Caption: The full list of differentially expressed genes from each comparison can be found in **Supplementary Table 4**
Genes (251): ABCA1, ABCA3, ACAT1, ACYP2, ADA, ADAT2, ADCK2, ADGRE5, AKR1C1, ALDH18A1, ANKH, ANKRD36B, ANKRD49, ARFGAP3, ARHGAP18, ARIH2, ATAD3B, BMPR2, BOLA3, BTN2A1, BTRC, C1S, CAPZA2, CCDC6, CCNL2, CD74, CDK7, CEP162, CERS2, CHEK1, CLDN12, CMYA5, COL27A1, COL6A1, COX17, CPT1A, CREG1, CTNNAL1, CTSF, CTSL, CYFIP1, CYTH1, DCAF6, DDX23, DGKH, DICER1, DOCK7, DR1, DSG2, EDN1, EFCAB14, EFEMP1, EFNB3, EHMT1, ERAP1, ESD, FAF2, FBXO42, FBXO9, FCF1, FHIP1A, FNDC3A, FOXJ2, GPX2, GRAMD2B, GRK6, HAT1, HEATR5A, HHAT, HIPK2, HNRNPH3, HNRNPR, HOPX, IFIT1, IFITM2, IFNGR2, IL1R2, IL6ST, IMMP1L, IQSEC1, IRF9, ITGB6, ITPRIP, JAK2, JMJD4, KAT2B, KAT6B, KLF10, KLF11, KLHL24, KRT15, KYAT1, LAMB3, LAMC1, LANCL2, LBH, LBR, LETMD1, LGALS1, LGALS4, LIAT1, LIMCH1, LLPH, LRPPRC, LUZP1, MAP2K5, MAP3K11, MAP3K2, MAPK1IP1L, MATN2, MATR3, MBD1, MCMDC2, MCU, MEIS1, MFSD1, MOK, MPZL1, MRFAP1L1, MRPL30, MSI2, MSRB2, MST1R, MT1X, MTAP, MTO1, MTR, MTUS1, MX1, NCAPD3, NDUFAF8, NEDD4, NEIL2, NFASC, NFYC, NUDT4, OAS2, OPA1, OSTM1, PABIR2, PALM, PAMR1, PCGF5, PDCD5, PEAK1, PECAM1, PFDN2, PHF11, PHF13, PIBF1, PIGX, PIK3IP1, POLR2H, POSTN, PPP1R3E, PRDM10, PRKCA, PSME1, PTPMT1, PTPRE, RAB11FIP3, RABEP1, RASIP1, RGS5, RICTOR, RIPOR1, RNF114, RREB1, RSL24D1, RUFY1, RXYLT1, RYK, S100A2, SDE2, SDF2, SEMA3C, SEMA4A, SESN3, SFRP1, SFXN4, SIRPA, SLC12A4, SLC12A9, SLC1A4, SLC22A5, SLC25A37, SLC25A43, SLC2A3, SLC30A1, SLC35A1, SMIM14, SMU1, SMYD4, SNRPG, SNRPN, SNX13, SNX5, SOCS7, SPARC, SPARCL1, SPG11, SRSF4, TAF11, TARBP1, TCF12, TFCP2, TFG, TIMM10B, TIMP2, TIPIN, TM2D3, TM4SF1, TM9SF4, TMEM120B, TMEM18, TMEM42, TMEM43, TMEM8B, TMOD2, TOPBP1, TRAPPC14, TRIP12, TRMT44, TTF2, TWF1, TXNIP, TYMP, UAP1L1, UBAC2, UBE2I, VIM, VPS45, WRN, XAF1, XPR1, ZC3H10, ZC3H11A, ZFAND6, ZFHX3, ZNF184, ZNF33B, ZNF37A, ZNF444, ZNF451, ZNF496, ZNF518B, ZNF561, ZNF570, ZNF638, ZNF7, ZNF75A

Column: NIHMS1525648-supplement-6.xlsx-Upregulated_in_membranous-Tubular_cells
Caption: The full list of differentially expressed genes from each comparison can be found in **Supplementary Table 4**
Genes (45): AATF, ABCB1, ACTMAP, ACTR1B, AQP2, CXXC1, CYB5R1, DYNC1H1, FKBP15, FRA10AC1, GAR1, GATD1, GINM1, GLYAT, HOXB5, INPPL1, ITCH, LHX1, LYRM9, MAP7, METTL16, MMP24, MUC20, NT5M, OXNAD1, PLBD1, PLD3, PPFIA1, PROSER3, QPRT, REL, RIC3, RNF187, RXYLT1, SH2D3A, SMO, SSBP4, TMEM141, TNPO2, TTLL5, UQCC1, ZFAND2B, ZNF500, ZNF568, ZNF629

Column: NIHMS1525648-supplement-6.xlsx-Upregulated_in_membranous-Keratinocytes
Caption: The full list of differentially expressed genes from each comparison can be found in **Supplementary Table 4**
Genes (101): AGGF1, AHNAK2, AKAP8L, ANKHD1, AP5Z1, ARSA, ASB8, ASNSD1, ATP2C2, ATP5MC1, BPTF, C19orf33, CCT7, CDHR1, CDYL, CIZ1, CKB, COPE, CSTB, CTNNBIP1, DAPK2, DENND6A, DHRS1, DPP7, DUOX2, EEF1G, EGLN3, ENDOV, EPHB6, EPN2, EPN3, ESYT2, FAT2, FIP1L1, GCN1, GIT1, GPS2, HIPK3, IFFO2, ILF2, INA, IPO5, IQSEC2, ITPA, KDM4A, KRT2, LMF1, METTL22, MTMR14, MUTYH, NF1, NR1D1, NRBP1, OSBPL11, PACS1, PBRM1, PHKA2, PIGQ, PIK3C2B, PLCH2, PPL, PRMT7, PRNP, PRPF6, PTDSS2, PTPN13, RETREG3, RNF135, RNH1, RTF1, RTN4RL1, SAP130, SCAMP3, SF3A3, SFT2D2, SH3BP2, SLC25A39, SLC35E1, SMIM29, SRF, SSRP1, SUGP2, SYT8, TCEA3, TIMM17B, TMEM248, TNNI2, TNPO2, TRIM27, TRIM29, TTLL4, UBR4, VAT1, WDTC1, YJEFN3, ZC3H3, ZFC3H1, ZNF282, ZNF468, ZNF776, ZNHIT6

Column: NIHMS1525648-supplement-4.xlsx-Sheet2-Unnamed_1
Caption: types. The top 30 most differentially expressed markers in each cluster are provided in **Supplementary Table 2**
Genes (176): ABI3BP, ACTA2, ADIRF, AEBP1, AGGF1, AIF1, ALDOB, APOD, APOL3, AQP1, AQP2, ARHGDIB, ATP1B1, BGN, BIRC3, C11orf96, C19orf33, C1QA, C1QB, C1R, C3, C7, CALD1, CALML5, CCDC80, CCDC88A, CCL14, CCL3, CCN5, CD24, CD74, CD83, CDH16, CDHR1, CFD, CFH, CLCNKB, CLDN5, CLEC3B, COL12A1, COL17A1, COL1A1, COL1A2, COL3A1, COL6A2, CSRP1, CTSS, CXCR4, CYBA, CYFIP2, DCN, DEFB1, DHCR24, DMKN, DSC1, DSC3, DSG1, DSP, ECSCR, EGFL7, ELF3, EMCN, ENG, FBLN1, FBN1, FKBP11, FLNA, FLT1, FXYD3, FYB1, GIMAP4, GNG11, GPX1, HERPUD1, HSD11B2, IFI30, IGFBP4, IGFBP5, IGFBP6, IGFBP7, IRAG1, ISLR, JCHAIN, KCNJ1, KDR, KNG1, KRT1, KRT10, KRT14, KRT17, KRT2, KRT5, KRTDAP, LAPTM5, LDHB, LGALS1, LGALS7B, LIMS2, LMOD1, LY6D, LYPD3, MAL, MCAM, MMP2, MT1X, MUC1, MYH10, MYH11, MYL9, MYLK, MZB1, NOTCH4, NPDC1, NTRK3, OLFML3, PECAM1, PERP, PI16, PIGR, PKP1, PLAC9, PLVAP, PODXL, PPP1R1A, PRELP, PTH1R, RAMP3, RAPGEFL1, RERGL, RGS1, RGS16, RGS2, RGS5, RHCG, RNASE1, ROBO4, SAMHD1, SCARA5, SDC1, SELENOM, SEPTIN6, SERPINF1, SFN, SH2D3A, SIDT1, SLAMF7, SLC12A1, SLC2A3, SLC5A12, SMIM24, SPARCL1, SPINK5, SPP1, SPRR1B, SRGN, SSR4, SYNPO, TAGLN, THBS2, TIMP2, TMEM213, TMEM52B, TPM1, TPM2, TRIM29, TTLL4, TYMP, TYROBP, UMOD, VAMP5, VWF, WARS1, WFDC2, XAF1, ZEB1, ZFAND2A

Column: NIHMS1525648-supplement-7.xlsx-Supplementary_Table_5-Unnamed_1
Genes (212): ADAMTS6, ADAR, ALDH1B1, AMIGO2, ARHGEF12, ASB13, ATP10A, B4GALT5, BATF2, BBX, BCO2, BST2, CARMIL1, CASP4, CCL2, CCL3, CCL7, CCNJ, CCNYL1, CCRL2, CD274, CD69, CD86, CDKL5, CDS1, CHIC1, CITED2, CLEC2D, CLIC4, CMPK2, CSF1, CXCL10, DAXX, DCK, DCP2, DDX60, DHX58, DPP4, DPY19L1, DSE, DTX3L, EHD3, EHD4, EIF2AK2, ENPP4, EPSTI1, ETV6, EYA1, FAAH, FGL2, GBP2, GBP3, GBP4, GBP5, GBP6, GCA, GCH1, GEM, GRN, GYPC, HELLS, HERC3, HERC6, HK2, HMGN3, HSH2D, IFI35, IFI44, IFIH1, IFIT1, IFIT2, IFIT3, IFITM3, IL15, IL15RA, IL18, IL2RA, IL6, INPP1, INSL6, IRF1, IRF7, ISG15, ISG20, ISOC1, JAML, KIF9, KMO, LGALS3BP, LGALS9, MAFK, MCOLN3, MID1, MITD1, MLKL, MOV10, MPEG1, MS4A1, MTHFR, MTM1, MX1, MX2, MYC, MYL1, N4BP1, NAA20, NAA25, NAMPT, NFXL1, NIT2, NLRC5, NMI, NMRAL1, NOTCH1, OAS2, OAS3, OGFR, OGFRL1, P2RY13, P2RY14, PARP10, PARP11, PARP12, PARP14, PARP9, PCGF5, PDE7A, PFKFB3, PHF11, PHF6, PHIP, PI4K2A, PIM1, PKIB, PLAAT3, PLEKHA1, PNP, PNPT1, PPA1, PPM1K, PRKCQ, PRR5L, PRRG4, PSMB9, PYHIN1, RABEPK, RASA4, RASGEF1B, RBL1, RFC3, RIGI, RILPL1, RNF213, RSAD2, RTP4, RUMY1, RUNDC3B, SAMD9L, SASS6, SDC3, SERPINI1, SETDB2, SFXN2, SGCB, SGK1, SIDT1, SINHCAF, SLC25A22, SLFN5, SOCS1, SOCS2, SP100, SP110, ST6GALNAC4, STAT1, STAT2, STK39, TAGAP, TAP1, TDRD7, TENT4A, TENT5A, TKTL1, TLR3, TLR7, TMCC3, TMEM106A, TMEM140, TMEM184B, TMEM67, TNFSF10, TOMM70, TOR1AIP2, TOR3A, TPST1, TRAFD1, TRIM14, TRIM21, TRIM25, TRIM34, TSPO, UBE2L6, UNC45B, USP18, USP25, VPS54, XAF1, ZBP1, ZEB2, ZFYVE26, ZNFX1, ZUP1
